Paper: PMC11170902
Gene lists read by software from the paper's tables and supplementary files (Rummagene). Names were converted to human gene symbols, whatever the organism studied; row order is not kept.

Column: 12885_2024_Article_12442.nxml-Table_1-Gene
Genes (23): APLF, BLM, DNA2, ERCC2, ERCC3, ERCC4, FANCD2, FANCM, HLTF, MBD4, MLH3, PER1, PNKP, POLA1, POLG, POLH, RAD17, RECQL4, SLX1B, SWSAP1, TOP3A, TP53BP1, USP19

Column: 12885_2024_12442_MOESM1_ESM.xlsx-Blad1-Gene_HGNC_name
Genes (270): ABRAXAS1, AEN, ALKBH1, ALKBH2, ALKBH3, APEX1, APEX2, APLF, APTX, ASCC3, ATM, ATR, ATRIP, ATRX, BABAM1, BABAM2, BARD1, BCAS2, BLM, BRCA1, BRCA2, BRCC3, BRIP1, CCNH, CDC25A, CDC25B, CDC25C, CDC5L, CDK7, CETN2, CHAF1A, CHEK1, CHEK2, CLK2, CUL3, CUL4A, CUL5, DCLRE1A, DCLRE1B, DCLRE1C, DDB1, DDB2, DMC1, DNA2, DNTT, DUT, EID3, EME1, EME2, ENDOV, ERCC1, ERCC2, ERCC3, ERCC4, ERCC5, ERCC6, ERCC8, EXO1, EXO5, FAAP100, FAAP20, FAAP24, FAN1, FANCA, FANCB, FANCC, FANCD2, FANCE, FANCF, FANCG, FANCI, FANCL, FANCM, FEN1, GADD45A, GADD45G, GEN1, GTF2H1, GTF2H2, GTF2H3, GTF2H4, GTF2H5, H2AX, HELQ, HERC2, HES1, HFM1, HLTF, HMGB1, HMGB2, HUS1, IDH1, INO80, KAT5, LIG1, LIG3, LIG4, MAD2L2, MBD4, MDC1, MGMT, MLH1, MLH3, MMS19, MNAT1, MORF4L1, MPG, MPLKIP, MRE11, MRPL40, MSH2, MSH3, MSH6, MUS81, MUTYH, NABP2, NBN, NEIL1, NEIL2, NEIL3, NFATC2IP, NHEJ1, NSMCE1, NSMCE2, NSMCE3, NSMCE4A, NTHL1, NUDT1, NUDT15, NUDT18, OGG1, PALB2, PARG, PARP1, PARP2, PARP3, PARP4, PARPBP, PAXIP1, PCNA, PER1, PLK3, PLRG1, PMS1, PMS2, PNKP, POLA1, POLB, POLD1, POLD2, POLD3, POLD4, POLE, POLE2, POLE3, POLE4, POLG, POLH, POLI, POLK, POLL, POLM, POLN, POLQ, PPP4C, PPP4R1, PPP4R2, PPP4R4, PRKDC, PRPF19, PTEN, RAD1, RAD17, RAD18, RAD23A, RAD23B, RAD50, RAD51, RAD51B, RAD51C, RAD51D, RAD52, RAD54B, RAD54L, RAD9A, RAD9B, RBBP8, RBX1, RDM1, RECQL, RECQL4, RECQL5, REV1, REV3L, RFC1, RFC2, RFC3, RFC4, RFC5, RIF1, RMI1, RMI2, RNF168, RNF169, RNF4, RNF8, RNMT, RPA1, RPA2, RPA3, RPA4, RRM1, RRM2, RRM2B, RTEL1, SETMAR, SHPRH, SLX1A, SLX1B, SLX4, SMARCA4, SMARCAD1, SMARCC1, SMC5, SMC6, SMUG1, SOX4, SPO11, SPRTN, SWI5, SWSAP1, TCEA1, TDG, TDP1, TDP2, TELO2, TOP3A, TOP3B, TOPBP1, TP53, TP53BP1, TREX1, TREX2, TTK, TYMS, UBE2A, UBE2B, UBE2N, UBE2T, UBE2V2, UIMC1, UNG, USP1, UVSSA, WDR48, WEE1, WRN, XAB2, XPA, XPC, XRCC1, XRCC2, XRCC3, XRCC4, XRCC5, XRCC6, YWHAB, YWHAE, YWHAG, ZSWIM7

Column: 12885_2024_12442_MOESM1_ESM.xlsx-Blad1-Ensembl_Gene_ID
Genes (265): ABRAXAS1, AEN, ALKBH1, ALKBH2, ALKBH3, APEX1, APEX2, APLF, APTX, ASCC3, ATM, ATR, ATRIP, ATRX, BABAM1, BABAM2, BARD1, BCAS2, BHLHE40, BLM, BRCA1, BRCA2, BRIP1, CCNH, CDC25A, CDC25B, CDC25C, CDC5L, CDK7, CENPS, CETN2, CHAF1A, CHEK1, CHEK2, CLK2, CUL3, CUL4A, CUL5, DCLRE1A, DCLRE1B, DCLRE1C, DDB1, DDB2, DMC1, DNA2, DNTT, DUT, EID3, ELOA, ELOB, ELOC, EME1, EME2, ENDOV, ERCC1, ERCC2, ERCC3, ERCC4, ERCC5, ERCC6, ERCC8, EXO1, EXO5, FAAP100, FAAP20, FAAP24, FAN1, FANCA, FANCB, FANCC, FANCD2, FANCE, FANCF, FANCG, FANCI, FANCL, FANCM, FEN1, GADD45A, GADD45G, GEN1, GTF2H1, GTF2H2, GTF2H3, GTF2H4, GTF2H5, H2AX, HELQ, HERC2, HES1, HFM1, HLTF, HMGB1, HMGB2, HUS1, IDH1, INO80, KAT5, LIG1, LIG3, LIG4, MAD2L2, MBD4, MDC1, MGMT, MLH1, MLH3, MMS19, MNAT1, MORF4L1, MPG, MPLKIP, MRE11, MRPL40, MSH2, MSH3, MSH6, MUS81, MUTYH, NABP2, NBN, NEIL1, NEIL2, NEIL3, NFATC2IP, NHEJ1, NSMCE1, NSMCE2, NSMCE3, NSMCE4A, NTHL1, NUDT1, NUDT15, NUDT18, OGG1, PALB2, PARG, PARP1, PARP2, PARP3, PARP4, PARPBP, PAXIP1, PCNA, PER1, PLK3, PLRG1, PMS1, PMS2, PNKP, POLA1, POLB, POLD1, POLD2, POLD3, POLD4, POLE, POLE3, POLE4, POLG, POLH, POLI, POLK, POLL, POLM, POLN, POLQ, PPP4C, PPP4R1, PPP4R2, PPP4R4, PRKDC, PRPF19, PTEN, RAD1, RAD17, RAD18, RAD23A, RAD23B, RAD50, RAD51, RAD51B, RAD51C, RAD51D, RAD52, RAD54B, RAD54L, RAD9A, RAD9B, RBBP8, RBX1, RDM1, RECQL, RECQL4, RECQL5, REV1, REV3L, RFC2, RFC5, RIF1, RMI1, RMI2, RNF168, RNF169, RNF4, RNF8, RNMT, RPA1, RPA2, RPA3, RPA4, RRM2, RRM2B, RTEL1, SEM1, SETMAR, SHPRH, SLX1A, SLX1B, SLX4, SMARCA4, SMARCAD1, SMC5, SMUG1, SPO11, SPRTN, SWI5, SWSAP1, TCEA1, TDG, TDP1, TDP2, TELO2, TOP3A, TOP3B, TOPBP1, TP53, TP53BP1, TREX1, TREX2, TTK, TYMS, UBE2A, UBE2B, UBE2N, UBE2V2, UIMC1, UNG, USP1, UVSSA, WDR48, WEE1, WRN, XAB2, XPA, XPC, XRCC1, XRCC2, XRCC3, XRCC4, XRCC5, XRCC6, YWHAB, YWHAE, ZSWIM7
